Gene lists read by software from the paper's tables and supplementary files (Rummagene). Names were converted to human gene symbols, whatever the organism studied; row order is not kept.

Genes (773): CES1, CNN3, LRRC32, HES2, INO80E, PDIA6, BCAS1, TXNIP, IGDCC3, PTPN6, TRIM71, MPPED2, TRIM59, RGS1, MT1E, IL1R1, CAVIN1, CTSG, HOXB5, JAG1, FASN, EGR1, SCD, SPRR2A, NOTCH3, GDPD3, FN1, SH2D2A, CRNN, MYC, CIDEC, ITIH2, CSPG4, IER3IP1, IGFL2, CTSE, TAP1, EREG, MSRB2, EIF4G1, BECN2, PAPPA, NXPH4, C1QB, PIK3CA, MAP3K7, PSMD2, PRDX6, CRISPLD2, MYBPH, CHRND, HOXB6, SLC38A1, HLA-F, HDAC7, TMPRSS3, SUCLA2, ATPAF2, HDAC10, ACSM6, INS, B3GALT2, POLR1H, PLOD1, SERPINB7, TNFRSF12A, RNF128, IL17RD, ZSCAN16, FSTL1, SRPRB, EML1, GNG7, AIFM3, EN2, HDAC4, SLC7A2, TGFB1I1, GAS1, HMGA1, TPI1, ANAPC4, CREB3L3, IRF5, HSH2D, ITGB7, TNFSF13B, SDC4, AHNAK2, TSPAN7, AXL, PDGFRA, LBX2, UGT2B4, PIGA, RGCC, HSPB2, IGF1, PRKACA, THUMPD2, KDELR3, GANAB, DAD1, MAPT, CALR, AEBP1, FOXL2, DNASE2B, GNLY, LRRC49, SARDH, SLC30A2, KRT1, KIF1A, WTAP, FGF1, CDO1, KIR3DL3, APOL1, TRIM56, COPZ2, GOLGA8A, INCENP, HYI, CASP9, SPP1, ALDH1A1, CCR9, STAP2, CYP4F8, TUBA1A, FREM1, EPHA7, ATP1A4, MICB, XAGE2, SERPINF1, IL22, BHMT, SNCAIP, RPS6KA1, AKR1B1, ZHX3, IGF2BP3, TFRC, CELSR1, ZBTB41, HEXA, MTHFD2, XPOT, AGTR1, CLSTN2, CCNG2, SP6, FANCD2, TGFBI, ASB2, TUBE1, SLC7A11, ANXA6, RNF217, TCHH, MTCL2, MMAB, NDEL1, GRIK2, ID1, ALDOB, SREBF1, PRRG3, UBE2D1, IFNG, DLX1, SEMA6D, CD96, DCHS1, ELN, DOK7, MRPS16, CXCL12, GRK3, XXYLT1, MTHFD1L, YTHDF2, ROS1, SLC1A6, CASP8, PCSK5, PAQR6, ITGA5, COL1A1, ABCF2, LATS2, CCL17, PGF, LDLR, IL10, RAC3, PENK, MECP2, C19orf33, UACA, F2R, DECR1, EFEMP1, GEMIN7, SLIT2, CAPG, VCL, TAT, TPD52L1, AKAP7, TMEM109, SLC16A3, RUNX1, CAST, STAT1, PPY, CHRM2, EPHA2, IQSEC2, MAF1, WFIKKN1, ADAMTS16, DRD5, TRABD, SLC14A1, NR1H3, DSC3, PARVB, ZNF382, CGA, RGMA, SFTPA2, CTLA4, NRP1, EMP1, RWDD1, CFB, NGFR, POLB, VWF, EME2, FGF11, TAF10, CUL4A, C2, TATDN2, TIPIN, RASGRP4, TMEM69, BLOC1S3, KCND2, ZC3H12A, DIRAS3, GSDMC, CYTL1, TRIB3, IFNB1, SATB1, KLK6, CEBPG, DARS2, RBMS3, NRG3, FBN2, B3GNT4, CYP4B1, TBXAS1, SERPINB2, CDK6, ARHGEF26, IL32, AKR1B15, AKAP12, TPST1, EFTUD2, MASP1, MDK, P4HA3, PRKRIP1, NR2F1, CSAG1, SERPINA6, PTCD3, PTN, VAMP8, ARHGAP29, PLCD3, FUCA1, FOSL1, MAPK3, PLK2, LOX, MAP3K8, ALG1, MRFAP1L1, NFATC1, SPHK1, ZC3HAV1L, ECM1, CYP19A1, CEMIP, RPS6, RUNX2, GEMIN2, GMNN, SERPING1, CASP6, CMTM8, ASPM, DRAM1, CA12, PFKFB4, GATA2, EPHB6, ALKBH3, ARHGEF4, B9D2, SPOCD1, HLA-A, CRTAC1, IL20RA, SRC, GSTM2, HTR7, NR2F6, PNOC, USP17L1, NCAPG, SKAP1, TCF4, PAM, IFIT3, ARHGAP6, HPGDS, JAM3, F2RL2, AHNAK, MRPL42, ARPC5, IL7, IL4I1, NUDT10, NTSR1, COXFA4L3, ULK2, BACE1, FPR1, SCEL, B3GAT1, HOXB3, GZMA, AHCY, NID2, ZNF432, SLCO3A1, UGT1A10, DTNA, STIM2, IDH2, GALNT14, SLC2A3, DNM3, CLDN6, GPC2, TOP2A, MUC5B, ACP6, ADAMTSL4, CLIC6, DSG3, PPP2CB, LDLRAD3, B4GALNT2, PLA2G2F, SCG2, IKZF3, CXCL11, SLC2A1, CYP1B1, GZMB, CHMP4C, YTHDC1, CABP4, PSMB5, TMPRSS11E, GPC1, C18orf54, FGFR1, SMCHD1, EPDR1, RIPK2, NHS, HOMER1, ANLN, LCT, UCHL1, ACTC1, RAD9A, AAK1, CBY1, GALK1, GAB3, OCIAD2, ARHGEF6, KLF9, CNTN1, RRBP1, AGER, MEST, MYH11, HSD17B1, LCOR, ZNF419, STC1, ATIC, DCBLD2, F10, TTC5, TMTC1, CLEC1B, CNTNAP3B, ANKZF1, ANO9, ADCY7, IARS2, CCN5, CYFIP2, SLC7A6, LYPD3, NRP2, CHST6, NUDT11, HDLBP, ZNF195, LRP1, COL6A1, SETBP1, MAPK10, NFIL3, ABCB9, ARHGDIB, CXCL13, CASQ1, MOXD1, PYHIN1, KLRK1, EDNRA, SLC2A12, NDOR1, SDC1, CORT, RAP1B, SETD7, ETV7, ENO1, ACOT13, SORT1, REXO2, EGFR, CHAT, NAMPT, DGUOK, CYP4F12, VCAN, CYP26B1, TNS1, P3H4, RPP21, GYPC, ACSBG2, STEAP4, MMP14, ATF6, ZNF683, TPM1, SULT1E1, COL5A1, POU5F1, KRT5, PALLD, DSC1, LAMA2, CRYAB, FBP1, PRKCD, HNF1B, POLR3G, CDH3, LURAP1, NPSR1, DNAJB4, LRP8, FLNC, YIF1A, MDGA2, MARCHF7, MTHFD2L, UBE2N, SPTBN2, TP63, CDK12, SLC5A6, MSX1, ZBTB17, FADS1, MFAP5, NDUFS1, GSDMD, GALR1, SULT1C2, SRPX, P4HB, KANK4, ATG4B, SLC5A9, SUSD2, DTL, MST1R, ARMCX1, BTG1, FOLR2, GAPDH, FAM43A, S100A7, COX14, MAP1A, CALCA, OLR1, CTHRC1, SPINK14, CKAP2L, ID2, WDR45, RBP1, PF4, PCDHGC3, TRMU, CEP83, CLEC2D, PTGIS, KCNJ15, JUN, PPP3CB, ARID3A, ACSL6, GFPT2, ARL14, PVR, CPT1B, SOCS1, HOXB7, HSPA1L, TAP2, TRAF5, TOX3, GPD2, PTGER4, SOST, GPR171, HYOU1, MAP1B, CGB5, OPRD1, APEX2, NDUFA1, CASP1, CLDN9, ZBTB16, S100A8, MECR, PTPRZ1, TNFAIP6, CASP3, EPN2, BAG1, AGXT, FADS2, GULP1, ERC1, COA5, PDGFD, FOXO3, MMP9, ISCU, PPARGC1B, COX7B, KRT13, UPK3A, SSX3, IMP3, TUBAL3, CSE1L, SORBS2, HSPB6, ITGA3, ALDOC, POLE2, OAS1, SPG7, CBX7, GAMT, G6PD, SPANXB1, COL5A2, CPA4, MIX23, NGF, BARX2, WNT2, POP4, NTN4, FBXO31, QPRT, TMEM129, LRPPRC, SERINC2, APOL2, FAAH, C6orf15, BAX, ITIH4, EPHX1, APOBEC3H, PSMA7, GSDMB, OXSM, GNG5, NSUN5, STXBP6, MARK1, ALDH1L2, CIITA, NIT2, EBF4, SH3BP2, TCIRG1, TNFRSF6B, CCDC62, IL22RA1, COMP, F8, MAP2K1, TRPV2, ERBB2, RHBDD1, DTX3L, NUDT19, LARP7, PTGER3, SUZ12, SLC9A1, GSN, EHBP1, GATA3, DDX39B, TENM3, C6orf62, GJB2, PSMB8, COL6A2, CA4, KLRC1, SLC25A15, UNC5C, TEAD4, ESD, GNA12, ADORA3, OSBPL10, RBP7, CNNM1, PLIN5, PREB, FNTA, SH3RF2, FBN1, ARL6IP5, MXRA7, POF1B, CERCAM, ADAMTSL1, MMP11, LMAN1, TP53INP2, HECTD1, SYT1, HLA-G, FOLR1, TXNRD1, SALL4, IL17A, ADAMTS9, KREMEN1, FXN, P2RY1, KDELR2, ZNF106, OVGP1, LSAMP, ABCA4, HSPG2, ATP2A3, NHERF4, OR2B6, IGF2, SIRT5, PRPF19, CCL15, ACLY, FLRT2, THOC1, MBOAT2, PBK, PSMG1, PTPRR, CCNB1, SLC26A8, NES, ZAP70, NEIL3, TRPV1, NPC1, PGM3, CALD1, CBLB, VEGFD, PCOLCE2, NTF3, SCUBE2, CD274, COL14A1, ATP6V1B1, TNN, DAO, MAGEA1, AIM2, ALDH1L1, PTHLH, IBSP, ABRACL, ANO1, FTO, EPHB1, NKG7, CACYBP, DSG1, DDB1, ZNF350, KCNH2, PSMB10, APLP1, PRSS8, APOL6, VEGFA, NTRK1, ACAP1, ZNF680, IL9R, GLYCTK, PISD, KCNH4, SLC19A3, MAFG, ANXA1, FBXO6, NUP50, ADIPOQ, KLF6, MBOAT7, HS3ST1, KLHL24
Column: 41598_2024_65594_MOESM1_ESM.xlsx-Sheet2-Unnamed_3

Genes (11): COL5A1, ADAM19, GAPDH, CD3D, VGLL1, MMP3, FOSL1, SERPINB3, KRT5, SERPINF1, RGS2
Column: 41598_2024_65594_MOESM1_ESM.xlsx-Sheet6-Table_5_RT-qPCR_primers

Paper: PMC11199696
